Source: Rummagene, which extracts columns of genes from supplementary tables. Genes are given as human symbols even where the study used another organism, and not in the table's order.

Genes (11): IL4 TNFSF13B IL9 IL17F IL5 IL22 IL13 IL6 IL10 IL17A IL2
Column: 41598_2022_10866_MOESM7_ESM.docx-0-Unnamed_1; 41598_2022_10866_MOESM7_ESM.docx-1-Unnamed_1
Caption: 0.033 showed lower levels one year after transplantation compared to baseline (Fig. 3, Table **S1**)  Supplementary Information 7

Paper: PMC9056512
